Gene lists read by software from the paper's tables and supplementary files (Rummagene). Names were converted to human gene symbols, whatever the organism studied; row order is not kept.

Genes (21): VPS13C COQ8A XRCC1 GBA1 RNF216 SETX PARK7 SYNE1 COX20 SACS ATP13A2 POLR3A COQ8B PINK1 CAPN1 ATM PNKP PRKN LRRK2 TPP1 COQ2
Column: ENE-31-e16441.nxml-TABLE_2-Gene

Genes (17): ABCA1 NOTCH3 AP5Z1 ABCC6 MYH7 ACE ANXA11 NEK1 FMO3 AP4S1 PANK2 CBS GLA LDLR F2 SPG11 PSEN1
Column: ENE-31-e16441-s005.docx-0-Gene

Paper: PMC11555020
